Paper: PMC7300910
Source: Rummagene, which extracts columns of genes from supplementary tables. Genes are given as human symbols even where the study used another organism, and not in the table's order.

Column: ALL-75-2829-s002.docx-0-Gene_name
Genes (41): PPIB, SLC7A5, DPP4, NME1, SDC1, NFATC3, APH1B, PPIA, NFATC4, PSEN1, S100A9, SLC6A19, APH1A, JUP, NOD2, ITGA6, NFATC2, SLC16A1, EGFR, SLC2A1, PSENEN, SLC16A3, SPN, BSG, APOD, ITGA3, SLC3A2, ITGB1, SLC16A8, GP6, SLC16A7, NXNL1, LGALS3, SLC16A4, ACE, TMPRSS2, NCSTN, NFAT5, ACE2, CD44, NFATC1

Column: ALL-75-2829-s002.docx-0-Protein_symbol
Genes (23): NFATC3, APH1A, CD44, ACE, SLC2A1, PSENEN, TMPRSS2, SLC16A7, ACE2, EGFR, ITGA6, PSEN1, APH1B, NFAT5, NXNL1, GP6, NFATC2, NOD2, APOD, ITGA3, S100A9, DPP4, SDC1
